Source: Rummagene, which extracts columns of genes from supplementary tables. Genes are given as human symbols even where the study used another organism, and not in the table's order.

Genes (14): ADORA2A, CD36, FASN, GLS, IDO1, LAT2, MT-CO2, NT5E, PFKFB3, PTGER2, PTGER4, SLC1A5, SLC2A1, THBS1
Column: v1.xml-Table_1-Target

Paper: PMC11365797
